Paper: PMC13608247
Gene lists read by software from the paper's tables and supplementary files (Rummagene). Names were converted to human gene symbols, whatever the organism studied; row order is not kept.

Column: v1.xml-Table_1-Gene
Genes (5): AURKB, CCND1, GAPDH, PARP1, PFKFB3
